Paper: PMC8362966
Gene lists read by software from the paper's tables and supplementary files (Rummagene). Names were converted to human gene symbols, whatever the organism studied; row order is not kept.

Column: pone.0256181.s002.docx-1-Gene_genes_within_1_5Mb_region
Caption: S2 Table in **S1 File**  The file have details for S1-S44 Figs, S1-S3 Tables and S1-S6 Notes.(DOCX)  Click here for additional data file
Genes (18): AFF2, ARHGEF6, BCOR, CHM, DMD, FAM199X, FMR1, IL1RAPL2, KDM6A, KLHL13, RBMX, SLC9A6, TBC1D8B, TENM1, TMEM47, TSPAN6, WDR44, XIAP
